Paper: PMC9233189
Source: Rummagene, which extracts columns of genes from supplementary tables. Genes are given as human symbols even where the study used another organism, and not in the table's order.

Column: mmc1.xlsx-DEGs-Upregulated_genes
Caption: Supplementary data 1
Genes (199): KIF23 HMGA1 TOP2A OIP5 UHRF1 HJURP WDR62 TICRR MTFR2 TYMS MCM6 ZNF367 PLK4 COL11A1 SGO1 SPC25 PKMYT1 MMP12 ASPM CTHRC1 RECQL4 DIAPH3 CENPE KIF1A PLAU MCM10 RAD54L BIRC5 SPC24 TROAP GPC6 AUNIP ANLN INCENP MCM4 TEDC2 TNNT1 ORC6 E2F8 KPNA2 UBE2C RAD51 GINS4 NCAPH E2F1 CIP2A KNL1 ECT2 GGH DLGAP5 KIF14 CENPK CENPI KIF20A BMAL2 DTL ERCC6L CLSPN KIF2C ARHGAP11A GINS1 MND1 KIF18B CDCA8 MELK CENPA ASF1B HROB GTSE1 E2F2 MAD2L1 KIF15 GINS2 STC1 CCNE1 SLC7A5 KIFC1 CENPW MKI67 DSCC1 SKA3 FOXM1 FANCI FEN1 ESPL1 CDC25A CDKN3 ORC1 ELOVL6 SGO2 CDH3 BUB1 PBK KIF3C CXCL10 XRCC2 BRCA1 MELTF EREG NUSAP1 PMAIP1 SPAG5 FGB TRIP13 CKAP2L CDCA5 CDK1 IQGAP3 RAD51AP1 NUF2 COCH CENPN KIF11 SKA1 SACK1D STIL MCM2 CDC6 CDT1 NEK2 PRAME CD109 CTSV PLOD2 CCNB1 MYBL2 DEPDC1B DEPDC1 ABCC2 SACK1A BUB1B SLC16A1 HELLS CEP55 KIF4A EZH2 RACGAP1 KIF20B FAM111B STC2 FOSL1 PLK1 TTK TMPRSS11E ADAM12 SAPCD2 HASPIN TPX2 PRR11 TACC3 RRM2 UBE2T CHEK1 ZWINT GNG4 NDC80 CDCA2 PRC1 CDC25C AK4 TK1 LMNB1 PSAT1 SERPINB5 WDHD1 NCAPG CDC20 NCAPG2 POLQ MAGEA3 AURKB CCNA2 EGLN3 IGF2BP3 CENPU PIMREG PTTG1 GPR87 DDIAS PCLAF CENPF LOXL2 UBE2S HMMR CDC45 EXO1 CCNB2 NEIL3 CENPM ADGRF4 ATAD2 CDCA3 BRIP1 SLC2A1 E2F7 EME1 SHCBP1 GREM1 AURKA

Column: mmc1.xlsx-DEGs-Downregulated_genes
Caption: Supplementary data 1
Genes (89): MSLN HABP2 HPGD CTSH AQP5 AQP3 CLIC3 SLPI PPP1R1B FCER1A GJB1 SLC22A3 CRYM SLC22A31 GGT6 SCNN1B CIMIP1 RNASE1 GKN2 TMEM163 ZDHHC11B AQP4 SCTR SFTPD LGALS4 ADH1B NAPSA CACNA2D2 CYP4B1 VEGFD ERN2 TMPRSS2 SCGB3A1 SCGB1A1 PGC ALPL MS4A15 C7 C4BPA CHIA CFAP221 HOPX SPINK1 PCSK2 SFTPB PLA2G1B IRX2 CD207 VSIG2 SFTPC SLC26A9 INMT CLDN18 ADGRD1 FMO5 WIF1 C9orf152 ALOX15B PEBP4 C16orf89 SFTPA2 WFDC2 C1orf116 SFTPA1 RAP1GAP HLF ADH1C MS4A8 PLA2G10 FOXA2 GSTA1 FOLR1 SCGB3A2 SUSD2 SCGB2A1 KIF12 CHRDL1 SFTA2 GGTLC1 SELENBP1 SPINK5 PIGR CTSE ATOH8 CXCL14 CLDN2 TSPAN8 SPATA18 AGR3
